Gene lists read by software from the paper's tables and supplementary files (Rummagene). Names were converted to human gene symbols, whatever the organism studied; row order is not kept.

Genes (11): AMY2A CCK FABP2 GAPDH IL10 IL2 IL6 MUC2 PNLIP TBP TJP1
Column: 41598_2021_Article_86990.nxml--Gene
Caption: assay using QuantiTect SYBR Green RT-PCR Kit (Qiagen GmbH, Hilden, Germany) on a Stratagene MX**3**  Primer sequences used for gene expression analysis by RT-qPCR assayDigestive enzymesAMY2APNLIPCCKTight junction protein and gut barrier functionOccludinZO-1CLDN 1MUC-2JAM-2FABP2Immune related genesIL-2IL-6IL-10IgAHouse keepingGAPDHTBPSalmonella TyphimuriuminvA

Paper: PMC8032708
